Paper: PMC11166742
Source: Rummagene, which extracts columns of genes from supplementary tables. Genes are given as human symbols even where the study used another organism, and not in the table's order.

Column: 12010_2023_4679_MOESM3_ESM.xlsx-Sheet1-Symbol
Genes (157): ABCB6, ADAT3, ADGRL1, ALDH1A1, AP3S2, ASAH1, ATP1B2, ATP2B2, ATP4B, AXL, BNIP1, C17orf75, C7orf25, C8orf82, CARNMT1, CCL21, CCND3, CD70, CEP41, CFDP1, CHEK2, CHURC1, CIAO3, CNTNAP3, CNTNAP3B, COL1A2, CSNK1E, DAB2IP, DDX31, DHX38, DNM1, DOCK5, DTNB, DTNBP1, DYSF, EIF2S2, EIF4ENIF1, ENPP7, EPB41L1, EPHB2, ERCC3, ERCC4, F2, F3, FARS2, FBXO3, FEM1B, FGG, FHOD1, FNBP4, FSAF1, GCC1, GLMP, GPN1, GPN2, GXYLT1, HBA1, HIP1R, IGF1R, INTS2, ITIH3, ITPR2, JUND, KAT6A, KCTD15, KDELR3, KDM2A, KHK, KIF1A, LIMCH1, LMBR1, LRP5, LRRC41, MAP1LC3B, MAP1LC3B2, MAP3K2, MAPK8, MED8, METTL9, MGST1, MRPS21, MRTFA, MYH6, MYL10, NCAPD3, NECTIN2, NFYC, NOMO2, NOMO3, NR2C2, NRP2, NUB1, NUDT4, ODF2, OGFOD3, OSBP2, OTUB2, PAK5, PAK6, PCDHGB2, PCLAF, PEX14, PGM2L1, PHKA1, PITPNM1, PLAU, PLTP, PPP1R12C, PRKCD, PSMG1, PTPN13, PTPRE, RAB34, RAB4B, RFC1, RHPN2, RING1, RNF5, RRM2B, RTL8B, RTN2, SASS6, SCRN3, SDHD, SEC61G, SFXN2, SIRT6, SKA3, SLC12A9, SLC39A10, SOX10, SOX8, SOX9, ST8SIA2, STX8, SUV39H1, TAPT1, TCP11L1, TEP1, TFDP1, TMCC3, TMEM38A, TRERF1, TREX1, TRIM5, TRMT1, TRPC4AP, TTC5, TUBAL3, TUSC1, TYSND1, UBASH3A, VASN, WDR48, WRAP73, ZCCHC2, ZFYVE21

Column: 12010_2023_4679_MOESM4_ESM.xlsx-OXIDATIVE_PHOSPHORYLATION-SYMBOL
Genes (93): ATP4B, ATP5F1A, ATP5F1B, ATP5F1C, ATP5F1D, ATP5F1E, ATP5ME, ATP5MF, ATP5MG, ATP5PB, ATP5PD, ATP5PF, ATP5PO, ATP6AP1, ATP6V0A1, ATP6V0A2, ATP6V0C, ATP6V0D1, ATP6V1A, ATP6V1B2, ATP6V1C1, ATP6V1D, ATP6V1E1, ATP6V1E2, ATP6V1F, ATP6V1G1, ATP6V1H, COX15, COX17, COX4I1, COX5A, COX5B, COX6A1, COX6C, COX7A2, COX7A2L, COX7C, COX8A, COXFA4, CYC1, MT-ATP6, MT-ATP8, MT-CO1, MT-CO2, MT-CO3, MT-CYB, MT-ND1, MT-ND4, MT-ND5, MT-ND6, NDUFA1, NDUFA10, NDUFA2, NDUFA3, NDUFA5, NDUFA6, NDUFA7, NDUFA8, NDUFA9, NDUFAB1, NDUFB1, NDUFB10, NDUFB3, NDUFB4, NDUFB5, NDUFB6, NDUFB8, NDUFB9, NDUFC2, NDUFS1, NDUFS2, NDUFS3, NDUFS4, NDUFS5, NDUFS7, NDUFS8, NDUFV1, NDUFV2, NDUFV3, PPA1, PPA2, SDHA, SDHB, SDHC, SDHD, TCIRG1, UQCR10, UQCR11, UQCRB, UQCRC1, UQCRC2, UQCRFS1, UQCRQ

Column: 12010_2023_4679_MOESM4_ESM.xlsx-STARCH_AND_SUCROSE_METABOLISM-SYMBOL
Genes (19): AGL, ENPP1, GAA, GBE1, GPI, GUSB, GYS1, GYS2, HK1, HK2, PGM1, PGM2, PGM2L1, PYGB, PYGL, PYGM, UGDH, UGP2, UXS1

Column: 12010_2023_4679_MOESM4_ESM.xlsx-COMPLEMENT_AND_COAGULATION_CASC-SYMBOL
Genes (25): A2M, C1QB, C1QC, C3, C4A, C4B, CD46, CD55, CD59, CFB, CFH, F13A1, F2, F3, FGB, FGG, KNG1, MBL2, PLAT, PLAU, PLAUR, PLG, SERPINA1, SERPINC1, SERPINE1

Column: 12010_2023_4679_MOESM5_ESM.xlsx-Sheet1-Symbol
Genes (112): ABCB8, ACP6, ACSF3, ADGRF5, AHDC1, AKAP8, AMACR, ATAD3C, BLOC1S3, BOD1, CDC25C, CFAP44, CIBAR1, CIZ1, CRELD1, DCAF6, DCLK2, DDX31, DDX39B, DHX34, DNAJC16, DNAJC7, ELOVL7, EMG1, EPHA4, ESF1, EYA3, FXYD5, GAPDHS, GATA6, GATAD1, GPSM2, GSTT1, HEATR5B, HLA-B, HLA-G, HNRNPA1L2, HOOK2, ICAM2, IL1B, INTS7, JMY, KDM1B, LARP1B, LRRC8D, MAPK11, MED18, MEN1, MFSD12, MMP16, NDFIP2, NDUFV3, NELFA, NEMF, NHSL1, NOAZFP, NOMO2, NOMO3, NTMT1, OTUB2, OXLD1, PAIP2, PAK1, PARP9, PAXBP1, PHC2, PKP3, PKP4, PLCL2, PLXDC2, PPTC7, PRKAG2, PRKRIP1, PSMD10, RAB20, RAB3B, RAB4A, RBMX2, RCOR1, REL, RERE, RPL36A, RPL36AL, RPS21, S100A8, SELENOS, SEPHS2, SHC2, SLC35B1, SLC43A2, SLC71A2, SMIM20, SMURF1, SMURF2, SNRPA1, SNRPG, SSH3, STRBP, TANK, TAX1BP1, TBCEL, TDRKH, TGOLN2, TMCC3, TMEM41A, TOM1, TRAF6, TUBAL3, UGCG, UNG, VHL, WASHC2C

Column: 12010_2023_4679_MOESM6_ESM.xlsx-MELANOGENESIS-SYMBOL
Genes (37): CALM1, CALM2, CALM3, CALML3, CAMK2A, CAMK2D, CAMK2G, CREB1, CREBBP, CTNNB1, DVL2, DVL3, EP300, FZD2, FZD6, FZD7, GNAI1, GNAI2, GNAI3, GNAO1, GNAQ, GNAS, GSK3B, HRAS, KRAS, MAP2K1, MAP2K2, MAPK1, MAPK3, MITF, NRAS, PLCB3, PRKACA, PRKACB, PRKCA, PRKCB, RAF1

Column: 12010_2023_4679_MOESM6_ESM.xlsx-SPLICEOSOME-SYMBOL
Genes (121): ACIN1, ALYREF, AQR, BCAS2, BUD31, CCDC12, CDC40, CDC5L, CHERP, CRNKL1, CTNNBL1, CWC15, DDX23, DDX39B, DDX42, DDX46, DDX5, DHX15, DHX16, DHX38, DHX8, EFTUD2, EIF4A3, HNRNPA1, HNRNPA1L2, HNRNPA3, HNRNPC, HNRNPK, HNRNPM, HNRNPU, HSPA1A, HSPA1B, HSPA2, HSPA8, ISY1, LSM2, LSM3, LSM4, LSM6, LSM7, LSM8, MAGOH, MAGOHB, NCBP1, NCBP2, PCBP1, PLRG1, PPIE, PPIH, PPIL1, PQBP1, PRPF19, PRPF3, PRPF31, PRPF38A, PRPF38B, PRPF4, PRPF40A, PRPF40B, PRPF6, PRPF8, PUF60, RBM17, RBM22, RBM25, RBM8A, RBMX, SART1, SF3A1, SF3A2, SF3A3, SF3B1, SF3B2, SF3B3, SF3B4, SF3B5, SF3B6, SLU7, SMNDC1, SNRNP200, SNRNP27, SNRNP40, SNRNP70, SNRPA, SNRPA1, SNRPB, SNRPB2, SNRPC, SNRPD1, SNRPD2, SNRPD3, SNRPE, SNRPF, SNRPG, SNU13, SNW1, SRSF1, SRSF10, SRSF2, SRSF3, SRSF4, SRSF5, SRSF6, SRSF7, SRSF8, SRSF9, SYF2, TCERG1, THOC1, THOC2, THOC3, TRA2A, TRA2B, TXNL4A, U2AF1, U2AF2, U2SURP, USP39, WBP11, XAB2, ZMAT2

Column: 12010_2023_4679_MOESM6_ESM.xlsx-METABOLISM_OF_XENOBIOTICS_BY_CY-SYMBOL
Genes (23): ADH5, ADH7, AKR1C1, AKR1C3, ALDH1A3, ALDH3A1, ALDH3B1, ALDH3B2, CYP1B1, EPHX1, GSTK1, GSTM1, GSTM2, GSTM3, GSTM4, GSTO1, GSTP1, GSTT1, GSTT2, GSTZ1, MGST1, MGST2, MGST3

Column: 12010_2023_4679_MOESM6_ESM.xlsx-N_GLYCAN_BIOSYNTHESIS-SYMBOL
Genes (33): ALG1, ALG10, ALG10B, ALG11, ALG12, ALG2, ALG3, ALG5, ALG6, ALG8, ALG9, B4GALT1, DAD1, DDOST, DPAGT1, DPM1, DPM3, FUT8, GANAB, MAN1A1, MAN1A2, MAN1B1, MAN2A1, MGAT1, MGAT2, MGAT4B, MOGS, RFT1, RPN1, RPN2, STT3A, STT3B, TUSC3

Column: 12010_2023_4679_MOESM6_ESM.xlsx-GLYCOLYSIS_GLUCONEOGENESIS-SYMBOL
Genes (51): ACSS2, ADH5, ADH7, AKR1A1, ALDH1A3, ALDH1B1, ALDH2, ALDH3A1, ALDH3A2, ALDH3B1, ALDH3B2, ALDH7A1, ALDH9A1, ALDOA, ALDOB, ALDOC, BPGM, DLAT, DLD, ENO1, ENO2, ENO3, FBP1, FBP2, GALM, GAPDH, GPI, HK1, HK2, LDHA, LDHAL6A, LDHAL6B, LDHB, PCK1, PCK2, PDHA1, PDHA2, PDHB, PFKL, PFKM, PFKP, PGAM1, PGAM2, PGAM4, PGK1, PGK2, PGM1, PGM2, PKLR, PKM, TPI1

Column: 12010_2023_4679_MOESM6_ESM.xlsx-HISTIDINE_METABOLISM-SYMBOL
Genes (17): ALDH1A3, ALDH1B1, ALDH2, ALDH3A1, ALDH3A2, ALDH3B1, ALDH3B2, ALDH7A1, ALDH9A1, BUD23, CNDP1, HNMT, LCMT1, MAOA, MAOB, METTL2B, TRMT11

Column: 12010_2023_4679_MOESM6_ESM.xlsx-TIGHT_JUNCTION-SYMBOL
Genes (87): ACTB, ACTG1, ACTN1, ACTN2, ACTN3, ACTN4, AFDN, AKT1, AKT2, AKT3, AMOTL1, CASK, CDC42, CDK4, CSNK2A1, CSNK2A2, CSNK2B, CTNNA1, CTNNA2, CTNNA3, CTNNB1, CTTN, EPB41, EPB41L1, EPB41L2, EXOC3, EXOC4, F11R, GNAI1, GNAI2, GNAI3, HRAS, KRAS, LLGL1, MAGI1, MAGI3, MAP3K20, MPDZ, MYH1, MYH10, MYH11, MYH13, MYH14, MYH15, MYH3, MYH4, MYH6, MYH7B, MYH8, MYH9, MYL10, MYL12A, MYL12B, MYL9, NRAS, OCLN, PALS1, PARD3, PARD6A, PARD6B, PARD6G, PPP2CA, PPP2CB, PPP2R1A, PPP2R1B, PPP2R2A, PPP2R2B, PPP2R2C, PPP2R2D, PRKCA, PRKCB, PRKCD, PRKCI, RAB13, RAB3B, RHOA, RRAS, RRAS2, SPTAN1, SRC, SYMPK, TJAP1, TJP1, TJP2, VAPA, YBX3, YES1
